Paper: PMC6499311 (part 2 of 3)
Source: Rummagene, which extracts columns of genes from supplementary tables. Genes are given as human symbols even where the study used another organism, and not in the table's order.

Column: supp_gr.243345.118_Supplemental_Table_S8.xlsx-S8C_Het1A-HNF4A_2d_5x_closed-Nearest_Ensembl
Caption: Supplemental Material
Genes (567): AAK1 ABCA1 ABCA13 ABCA5 ABHD2 ACKR4 ACOXL ACSL3 ACTBL2 ACTL7B ACTR5 ADAM19 ADAM29 ADGRG2 ADGRG6 ADGRL4 ADRA1B ADRA2A ADRB2 AGTPBP1 AGXT2 AK5 AKAP13 AKAP7 AKT3 ALCAM ALDH1A2 ALDH8A1 AMFR AMPD3 ANK3 ANKH ANKRD55 ANO10 ANOS1 ANXA2 APH1B APLP2 APOA1 APOL5 ARHGAP18 ARHGAP32 ARHGAP42 ARHGEF28 ARHGEF3 ARID1B ARL4C ARNT2 ARRDC3 ASAH2 ASAP2 ATOSA ATP5PO ATXN2 BAALC BACH2 BARHL2 BCKDHB BDH2 BDKRB2 BICD2 BIN1 BMPER BPGM BST1 C1GALT1 C1orf94 C4BPB CADM1 CALD1 CAMKMT CASS4 CAST CBL CBLL2 CBR4 CCDC185 CCDC71L CCN2 CDC42BPA CDC42EP3 CDCA7 CDIN1 CDK6 CDKN2B CELF3 CEP128 CER1 CERT1 CFAP251 CHAC2 CHD6 CHODL CHRM2 CIMIP1 CLDN1 CLDN14 CLEC14A CLEC3B CLIP4 CLSTN2 CNGA2 CNKSR2 CNOT6L CNOT9 COBL COG2 COL11A1 COL14A1 CORO1C COX20 CPQ CREB3L1 CREB5 CRTC3 CRYBB1 CSMD1 CSRNP1 CTNNA1 CUBN CYB5B CYP26C1 DACT1 DCBLD2 DCC DCLK3 DCTD DDAH1 DDB2 DDX10 DEFB112 DGKI DHFR DKK1 DLGAP1 DMAC2L DNHD1 DOCK5 DOK1 DPP4 DPYD DRD2 DRD3 DSTYK DTNBP1 DTWD1 DYRK1A E2F7 EDIL3 EFL1 EGFL6 EGLN3 EIF4E2 EIF4G3 EML1 ENPP2 EPAS1 EPHA3 EPHA4 EPM2A ERCC6L2 ERG28 ERICH3 ETV1 ETV4 EXO1 F3 FAM114A2 FAM133B FAM78B FBN1 FBN2 FBXL2 FBXL22 FBXL4 FBXO22 FBXW11 FERD3L FERMT2 FEZ2 FGF3 FGF5 FMN1 FMN2 FNDC3B FNDC7 FOXB1 FOXD1 FOXE1 FOXP1 FPR3 FRMD6 FRMPD4 FTO FYN FZD10 GALC GALM GALNT12 GALNT16 GAP43 GARIN2 GAS1 GCNT1 GCOM1 GJA1 GLI3 GMDS GMPR GNE GNG2 GOLIM4 GON7 GPM6A GPR82 GRAMD2B GRB14 GREM2 GRHL3 GRIA3 GRIN2A GUCA2A HAAO HEBP2 HECW2 HHAT HHIPL2 HMGB2 HMOX2 HNRNPA3 HOATZ HRH1 HSPA9 HTR5A HYDIN IFT57 IL24 IL7R ING1 IPMK IRX6 ISM2 ITPKB IYD KANK4 KCNE4 KCNH5 KCNMA1 KCNQ5 KCNS3 KCTD16 KCTD19 KHDRBS3 KIF23 KIF6 KLC1 KLF5 KLHL24 KLHL38 KRR1 KRTAP4-8 LARP6 LAYN LDHAL6B LEPR LIFR LIPC LNX1 LPAR3 LRR1 LRRC17 LRRC49 LRRC7 LUZP4 LVRN LY86 LYRM1 LYVE1 MAD1L1 MAMDC2 MAN2A1 MAP3K20 MAP3K7CL MAST4 MC3R MED12L MED30 METRNL METTL5 MGMT MME MMP16 MNAT1 MPRIP MSL2 MSTN MTAP MTNR1B MTPN MUC15 MUSK MYF6 MYH15 MYLK MYO10 MYO5A MYO5C MYOF NAA30 NABP1 NBPF3 NCOA3 NEDD9 NEK10 NFATC2 NFIL3 NGF NHLRC2 NIPAL3 NLN NMBR NMNAT3 NPVF NR2E3 NR2F2 NR3C1 NR6A1 NREP NRXN3 NSMAF NT5E NTM NTN4 NUAK1 ODF1 OMA1 OPCML OPTC OR10C1 OR2H1 OR4N2 OR52H1 OR5B17 OR7G3 OSBPL8 OTOL1 OTUD7B P4HA1 PALM2AKAP2 PAM PAMR1 PAQR5 PARP15 PAX9 PCNX1 PDE4B PDE4D PDHA1 PDLIM5 PFDN1 PHACTR1 PHACTR2 PHKA2 PHLDB2 PHYHD1 PI16 PIAS1 PID1 PIGT PLA2G2E PLAC1 PLB1 PLCL2 PLS1 PNP PON1 POPDC2 POU2AF2 PPFIA2 PPP2R3A PRELID2 PRELID3B PRG4 PRKCH PRPS2 PRR15 PRR16 PSD3 PSMC1 PTEN PTGER2 PTGER4 PTPN14 PTPRC PTPRE PTPRK RAB30 RAB3GAP2 RAI2 RAPGEF4 RARRES1 RASEF RASGRP1 RBP1 RCAN2 RFC3 RFPL4B RFTN1 RGL1 RGMB RHOB RHOJ RIMS1 RNF128 RNF145 RNF169 RNF180 RNF19A RNF32 RNF43 ROBO4 RORA RPL10L RPL22L1 RPS23 RPS4Y1 RPS6KA2 RTKN2 S100G SACK1C SBSPON SCCPDH SCG2 SCN9A SEC22B SEMA4B SERPINE2 SETD2 SFRP1 SFXN5 SGCD SGK1 SH3BP5 SHC3 SHISA4 SLC12A2 SLC1A7 SLC25A36 SLC25A46 SLC27A2 SLC35F4 SLC38A11 SLC39A10 SLC6A9 SLC7A14 SLCO5A1 SLF1 SMAD2 SNTG1 SNTN SNX7 SOCS5 SP140 SPATA17 SPMIP3 SPRR2E SPTB SPTLC2 SST SSTR1 ST6GALNAC3 STK3 STK31 STMN1 STRA6 STRA8 SUGCT SULF2 SYK SYT14 SYT16 TACSTD2 TAFA1 TANC1 TANGO6 TANK TCF12 TCP11L2 TEAD1 TENM2 TENT5A TEX13A TGFB3 TGFBR2 THSD4 TIFA TINAG TLCD5 TLE1 TLE4 TMCC1 TMEM106B TMEM132D TMEM167A TMEM217 TMPRSS15 TMPRSS5 TMSB10 TMTC3 TNFAIP8 TNFRSF11B TNFRSF13B TNFSF4 TNS3 TOP2B TOX TP63 TPBG TRIB1 TRIO TRPS1 TSLP TSPAN13 TSPAN2 TSPAN5 TSPYL5 TTC7B TTC8 TTLL11 TTPAL TUT7 UAP1 UBE2E1 UGP2 USP10 USP43 VAC14 VANGL1 VCX3B VEGFC VGLL3 VIP VPS13B VWA5B1 WDR27 WDR41 WDR48 WDR75 XPC XPNPEP1 XRRA1 YAP1 YIPF5 YPEL5 YTHDF3 ZBED2 ZBED3 ZFAND6 ZFHX4 ZFPM2 ZFR ZHX2 ZNF385D ZNF664 ZNF675 ZSWIM2 ZSWIM6

Column: supp_gr.243345.118_Supplemental_Table_S8.xlsx-S8C_Het1A-HNF4A_2d_5x_closed-Gene_Name
Caption: Supplemental Material
Genes (569): AAK1 ABCA1 ABCA13 ABCA5 ABHD2 ACKR4 ACOXL ACSL3 ACTBL2 ACTL7B ACTR5 ADAM19 ADAM29 ADGRG2 ADGRG6 ADGRL4 ADRA1B ADRA2A ADRB2 AGTPBP1 AGXT2 AK5 AKAP13 AKAP7 AKT3 ALCAM ALDH1A2 ALDH8A1 AMFR AMPD3 ANK3 ANKH ANKRD55 ANO10 ANOS1 ANXA2 APH1B APLP2 APOA1 APOL5 ARHGAP18 ARHGAP32 ARHGAP42 ARHGEF28 ARHGEF3 ARID1B ARL4C ARNT2 ARRDC3 ASAH2 ASAP2 ATOSA ATP5PO ATXN2 BAALC BACH2 BARHL2 BCKDHB BDH2 BDKRB2 BICD2 BIN1 BMPER BPGM BST1 C1GALT1 C1orf94 C4BPB CADM1 CALD1 CAMKMT CASS4 CAST CBL CBLL2 CBR4 CCDC185 CCDC71L CCDC80 CCN2 CDC42BPA CDC42EP3 CDCA7 CDIN1 CDK6 CDKN2B CELF3 CEP128 CER1 CERT1 CFAP251 CHAC2 CHD6 CHODL CHRM2 CIMIP1 CLDN1 CLDN14 CLEC14A CLEC3B CLIP4 CLSTN2 CNGA2 CNKSR2 CNOT6L CNOT9 COBL COG2 COL11A1 COL14A1 CORO1C COX20 CPQ CREB3L1 CREB5 CRTC3 CRYBB1 CSMD1 CSRNP1 CTNNA1 CUBN CYB5B CYP26C1 DACT1 DCBLD2 DCC DCLK3 DCTD DDAH1 DDB2 DDX10 DEFB112 DGKI DHFR DKK1 DLGAP1 DMAC2L DNHD1 DOCK5 DOK1 DPP4 DPYD DRD2 DRD3 DSTYK DTNBP1 DTWD1 DYRK1A E2F7 EDIL3 EFL1 EGFL6 EGLN3 EIF4E2 EIF4G3 EML1 ENPP2 EPAS1 EPHA3 EPHA4 EPM2A ERCC6L2 ERG28 ERICH3 ETV1 ETV4 EXO1 F3 FAM114A2 FAM133B FAM78B FBN1 FBN2 FBXL2 FBXL22 FBXL4 FBXO22 FBXW11 FERD3L FERMT2 FEZ2 FGF3 FGF5 FMN1 FMN2 FNDC3B FNDC7 FOXB1 FOXD1 FOXE1 FOXP1 FPR3 FRMD6 FRMPD4 FTO FYN FZD10 GALC GALM GALNT12 GALNT16 GAP43 GARIN2 GAS1 GCNT1 GCOM1 GJA1 GLI3 GMDS GMPR GNE GNG2 GOLIM4 GON7 GPM6A GPR82 GRAMD2B GRB14 GREM2 GRHL3 GRIA3 GRIN2A GUCA2A HAAO HEBP2 HECW2 HHAT HHIPL2 HMGB2 HMOX2 HNRNPA3 HOATZ HRH1 HSPA9 HTR5A HYDIN IFT57 IL24 IL7R ING1 IPMK IRX6 ISM2 ITPKB IYD KANK4 KCNE4 KCNH5 KCNMA1 KCNQ5 KCNS3 KCTD16 KCTD19 KHDRBS3 KIF23 KIF6 KLC1 KLF5 KLHL24 KLHL38 KRR1 KRTAP4-8 LARP6 LAYN LDHAL6B LEPR LIFR LIPC LNX1 LPAR3 LRR1 LRRC17 LRRC49 LRRC7 LUZP4 LVRN LY86 LYRM1 LYVE1 MAD1L1 MAMDC2 MAN2A1 MAP3K20 MAP3K7CL MAST4 MC3R MED12L MED30 METRNL METTL5 MGMT MICAL2 MME MMP16 MNAT1 MPRIP MSL2 MSTN MTAP MTNR1B MTPN MUC15 MUSK MYF6 MYH15 MYLK MYO10 MYO5A MYO5C MYOF NAA30 NABP1 NBPF3 NCOA3 NEDD9 NEK10 NFATC2 NFIL3 NGF NHLRC2 NIPAL3 NLN NMBR NMNAT3 NPVF NR2E3 NR2F2 NR3C1 NR6A1 NREP NRXN3 NSMAF NT5E NTM NTN4 NUAK1 ODF1 OMA1 OPCML OPTC OR10C1 OR2H1 OR4E1 OR4N2 OR52H1 OR5B17 OR7G3 OSBPL8 OTOL1 OTUD7B P4HA1 PALM2AKAP2 PAM PAMR1 PAQR5 PARP15 PAX9 PCNX1 PDE4B PDE4D PDHA1 PDLIM5 PFDN1 PHACTR1 PHACTR2 PHKA2 PHLDB2 PHYHD1 PI16 PIAS1 PID1 PIGT PLA2G2E PLAC1 PLB1 PLCL2 PLS1 PNP PON1 POPDC2 POU2AF2 PPFIA2 PPP2R3A PRELID2 PRELID3B PRG4 PRKCH PRPS2 PRR15 PRR16 PSD3 PSMC1 PTEN PTGER2 PTGER4 PTPN14 PTPRC PTPRE PTPRK RAB30 RAB3GAP2 RAI2 RAPGEF4 RARRES1 RASEF RASGRP1 RBP1 RCAN2 RFC3 RFPL4B RFTN1 RGL1 RGMB RHOB RHOJ RIMS1 RNF128 RNF145 RNF169 RNF180 RNF19A RNF32 RNF43 ROBO4 RORA RPL10L RPL22L1 RPS23 RPS4Y1 RPS6KA2 RTKN2 S100G SACK1C SBSPON SCCPDH SCG2 SCN9A SEC22B SEMA4B SERPINE2 SETD2 SFRP1 SFXN5 SGCD SGK1 SH3BP5 SHC3 SHISA4 SLC12A2 SLC1A7 SLC25A36 SLC25A46 SLC27A2 SLC35F4 SLC38A11 SLC39A10 SLC6A9 SLC7A14 SLCO5A1 SLF1 SMAD2 SNTG1 SNTN SNX7 SOCS5 SP140 SPATA17 SPMIP3 SPRR2E SPTLC2 SST SSTR1 ST6GALNAC3 STK3 STK31 STMN1 STRA6 STRA8 SUGCT SULF2 SYK SYT14 SYT16 TACSTD2 TAFA1 TANC1 TANGO6 TANK TCF12 TCP11L2 TEAD1 TENM2 TENT5A TEX13A TGFB3 TGFBR2 THSD4 TIFA TINAG TLCD5 TLE1 TLE4 TMCC1 TMEM106B TMEM132D TMEM167A TMEM217 TMPRSS15 TMPRSS5 TMSB10 TMTC3 TNFAIP8 TNFRSF11B TNFRSF13B TNFSF4 TNS3 TOP2B TOX TP63 TPBG TRIB1 TRIO TRPS1 TSLP TSPAN13 TSPAN2 TSPAN5 TSPYL5 TTC7B TTC8 TTLL11 TTPAL TUT7 UAP1 UBE2E1 UGP2 USP10 USP43 VAC14 VANGL1 VCX3B VEGFC VGLL3 VIP VPS13B VWA5B1 WDR27 WDR41 WDR48 WDR75 XPC XPNPEP1 XRRA1 YAP1 YIPF5 YPEL5 YTHDF3 ZBED2 ZBED3 ZFAND6 ZFHX4 ZFPM2 ZFR ZHX2 ZNF385D ZNF664 ZNF675 ZSWIM2 ZSWIM6

Column: supp_gr.243345.118_Supplemental_Table_S8.xlsx-S8E_Het1A-GATA6_2d_5x_open-Nearest_Ensembl
Caption: Supplemental Material
Genes (60): ABHD15 ADAT2 AFF4 AREL1 ATP2C1 BASP1 CCDC200 CCDC33 CCPG1 CFLAR COL6A6 CORO2B COX20 DAB2IP DNAI2 EPS15 EXT1 FAF2 FBLN2 GATA6 GFOD1 GMCL1 GRIA1 GRXCR1 HECTD1 HKDC1 HOXA1 ICE1 IPCEF1 IYD KAZN KDM8 KIF25 KIF4B LDHAL6B LMNB1 LRRC59 MX1 MYO5A NEDD9 NTN4 OASL OR4K5 OSR2 PDE7B PIK3R4 PLA2G2A PPP2R3A RANBP3L SERPINB9 SGK1 SMYD3 SYNJ1 TNFAIP3 TRIM9 TRIO TRPC7 UBC ULBP3 ZNF704

Column: supp_gr.243345.118_Supplemental_Table_S8.xlsx-S8E_Het1A-GATA6_2d_5x_open-Gene_Name
Caption: Supplemental Material
Genes (59): ABHD15 ADAT2 AFF4 AREL1 ATP2C1 BASP1 CCDC200 CCDC33 CFLAR COL6A6 CORO2B COX20 DAB2IP DNAI2 EPS15 EXT1 FAF2 FBLN2 GATA6 GFOD1 GMCL1 GRIA1 GRXCR1 HECTD1 HKDC1 HOXA1 ICE1 IPCEF1 IYD KAZN KDM8 KIF25 KIF4B LDHAL6B LMNB1 LRRC59 MX1 MYO5A NEDD9 NTN4 OASL OR4K5 OSR2 PDE7B PIK3R4 PLA2G2A PPP2R3A RANBP3L SERPINB9 SGK1 SMYD3 SYNJ1 TNFAIP3 TRIM9 TRIO TRPC7 UBC ULBP3 ZNF704

Column: supp_gr.243345.118_Supplemental_Table_S8.xlsx-S8F_Het1A-GATA6_2d_5x_closed-Nearest_Ensembl; supp_gr.243345.118_Supplemental_Table_S8.xlsx-S8F_Het1A-GATA6_2d_5x_closed-Gene_Name
Caption: Supplemental Material
Genes (99): ABTB2 ADAMTS12 ADAMTS8 ADGRF1 AFAP1L1 ANO10 ARHGAP29 ASXL1 ATP2C2 BDKRB2 BMP4 BNIP2 CACHD1 CASS4 CAST CCDC80 CDC42EP3 CDC7 CEMIP2 CRTC3 CSMD1 DACT1 DAPK1 DAW1 DCLK3 DEK DEPTOR DLG2 DNAJC6 DOCK1 DPF3 EPB41L4B ERCC6L2 EVA1A F3 FAM114A2 FAT3 FCHSD1 FLNB FOXL1 FOXP1 FOXQ1 FSTL1 GCK GCNT1 GFRA2 HEPACAM IL12A KCNS1 KIF13A KIR2DL3 KLF9 LAYN LEPROT LIPC LRTM1 MAS1 MDH1 MPRIP MRPL46 MYOCD NEDD9 NIN NR2F2 NRXN3 OGFRL1 PDHA1 PLB1 PLEKHA6 POMGNT2 PRELID2 PRKCH PYGL RAB11FIP1 RASGRP3 RBM20 RGMB RPS6KA2 SEC16B SH3TC2 SLC12A2 SLC8A3 SMNDC1 SPMIP9 SRSF7 STEAP3 STON2 SYT16 TENM2 TEX36 TGFB3 TK2 TMC1 TMOD3 TNFSF8 TTPAL UTRN VCX3A ZNF706

Column: supp_gr.243345.118_Supplemental_Table_S5.xlsx-S5A_siHNF4A_RNAseq_-1_3x-gene
Caption: Supplemental Material
Genes (324): ABCC2 ACSL5 ACY3 ADGRF1 AGAP1 AGMAT AJUBA AKR1C4 ALPG ANKS4B ANP32E ANXA2 ANXA9 APOBEC1 AQP11 AQP3 ARAP2 ARC AREG ARHGAP17 ARL14 ARRDC4 ASAP1 ATAT1 ATG16L1 ATP6V0A1 AXL AZGP1 B3GNT5 BCL3 BCL9L BDKRB2 BEX1 BIRC3 BLOC1S2 BMP2 BNIP5 BTNL8 C3orf52 C4BPB CADPS CALB2 CALML4 CAMSAP3 CAPNS1 CARD11 CAV2 CCDC163 CCK CCL20 CCN1 CCN2 CCND1 CCR6 CD82 CDH11 CDHR5 CDIP1 CDK10 CDX2 CEACAM18 CENPV CERS2 CHN2 CITED2 CLCN4 CLDN1 CLIC5 CLRN3 CMTM8 CNKSR3 CRACD CRYBG2 CSRNP1 CTPS1 CXCL1 CYP2C18 DAB2 DENND1A DGKH DKK1 DNAJC22 DOT1L DST DUSP18 DUSP4 EDN1 EFNA2 EFNB1 EFNB2 EGFR EIF6 EPAS1 EPHA2 EPPK1 EPS8 EPS8L3 ETS1 F10 F2RL1 FAM131C FER1L6 FGD2 FGFR4 FHIP1B FKBP1B FOSB FRMD3 FUT4 GAB2 GADD45B GAMT GATAD2A GCNT3 GEM GJB3 GLI2 GLYCTK GNA13 GNAL GPA33 GPD2 GPR35 GRB10 GRTP1 H4C3 HAP1 HDHD3 HES4 HKDC1 HNF1A HNF4A HOOK3 HRH1 HS3ST1 HTR1D ICOSLG IER2 IER3 IFNGR1 IGF2BP3 IHH IL17RE IL22RA1 IL4R IL6R INO80C INPP1 IQGAP3 IRAK2 IRF8 IRS1 ITGA3 ITGB5 ITGB6 JAG1 JMJD1C JPH1 JUNB KBTBD11 KCTD15 KDM6B KLF10 KLF4 KLF9 KRT16 KRT17 LAMA3 LAPTM4A LARP1 LCOR LGALS4 LIF LIG4 LMTK3 LRIG3 LYN MACC1 MAFB MAP3K11 MAP3K14 MAST3 MBNL2 MED30 MGAT5B MGLL MICALL2 MKI67 MLH3 MMP1 MNMIP1 MPRIP MTCL1 MTMR11 MUC13 MXD1 MYH4 MYO15B MYO1A N4BP1 NABP1 NCR3LG1 NHSL1 NMNAT3 NR1D1 NTN4 NTRK2 OPTN ORC2 OVOL1 P2RY2 PALLD PALM2AKAP2 PARD3 PCDH1 PCDH9 PCSK5 PDLIM2 PEX5 PFKP PHETA1 PHGR1 PHLDA1 PHLDA2 PID1 PIM1 PLAC8 PLEC PLEKHG2 PLK2 PLS1 PMAIP1 PMEPA1 PRDM1 PRKCD PRNP PRSS12 PRSS3 PTPRH PVR RAB31 RALA RAPH1 RARA RASAL2 RESF1 RHOC RHOF RND1 RND3 RNF128 RNF19B S100A2 SCOC SELENOI SEMA3B SEMA3C SERPINE2 SERTAD2 SETD5 SFXN3 SHF SHH SIPA1L3 SLC15A1 SLC22A3 SLC25A19 SLC25A24 SLC25A43 SLC6A8 SLC7A11 SLC7A7 SLC9A3 SLCO2B1 SMAD3 SMAGP SMIM24 SMOX SPATA2 SPSB1 SPTLC3 ST3GAL1 STAMBPL1 SULT2B1 SYBU TANC1 TBC1D1 TDRD7 TGFBI TJP2 TM4SF5 TMEM45B TMEM74B TMEM92 TMT1B TNFAIP3 TNFRSF11B TOB1 TOE1 TPM3 TRAF5 TRIB1 TRIM14 TRIM15 TRIM29 TUBB6 UACA UCHL5 UCKL1 UNC93A UPP1 USH1C VASP VAV2 VIL1 VRTN WSCD1 XXYLT1 ZC4H2 ZFP36 ZFYVE27 ZNF488 ZNF644 ZNG1E

Column: supp_gr.243345.118_Supplemental_Table_S5.xlsx-S5B_siHNF4A_RNAseq_1_3x-gene
Caption: Supplemental Material
Genes (149): ACER2 ACSS1 ADGRF5 AGR3 ALDH3B2 ALKBH7 AMN1 ANKRD46 APCDD1 APP ARHGEF28 ARHGEF3 ASAH1 ATF7IP2 ATG16L2 BARX2 BCKDHB BFSP1 BMF C11orf52 CA8 CASTOR1 CBX7 CELSR1 CES3 COL27A1 COQ5 COQ8A CPD CRY2 CRYZ CSGALNACT1 CTSH CUX1 DAPK2 DEPTOR DHRS12 EGFL7 ERGIC1 ERGIC3 ETFB F5 FABP5 FAM174B FAM234A FAM3D FDFT1 FIBCD1 FKBP10 FOXN3 GALNT7 GGT1 GOLM1 GSDMB GSN HADHB HBP1 HEXIM2 HMGCS2 HNF1B IDH1 IFT27 IGFL2 IL1R1 IRX4 ITGA6 KCNQ1 KIF12 KLHL24 LAMC1 LGMN LHPP LOXL1 LYPD6 LYZ MCF2L MTMR12 NAGLU NCOA3 NDRG1 NLK NRCAM OAT ORAI3 PBX1 PCMTD1 PEBP1 PGAP3 PGC PINK1 PLA2G4A PLCB4 PLD1 PLEKHB1 PMM1 PRSS8 PTPRJ RAB37 RAB3B RAB40B RALYL RAMP1 RASSF10 RCN3 REG4 RPS6KA2 SACK1E SCD SCNN1A SEL1L3 SGSM2 SH3PXD2A SHISA2 SHISA6 SLC39A11 SLC40A1 SLC5A1 SLC9A4 SMARCA1 SMIM14 SMPD1 SMTNL2 SORL1 SPATA20 SPTSSB SREBF2 ST6GALNAC1 STK38L SUCLG2 SUSD1 TARBP1 TBC1D8B TENT5C TERF1 TMC5 TMEM135 TMEM143 TMEM205 TMEM238L TMEM254 TMEM94 TOM1 TRNP1 TTC39A WDFY2 WEE1 XBP1 YPEL2 ZDHHC7

Column: supp_gr.243345.118_Supplemental_Table_S5.xlsx-S5C_siGATA6_RNAseq_-1_3x-gene
Caption: Supplemental Material
Genes (789): ABCB6 ABCC2 ABCC4 ABCD3 ABCG1 ABCG2 ABHD3 ABHD4 ABHD6 ABLIM3 ABO ACAT1 ACE ACER2 ACER3 ACOT11 ACOX1 ACSS1 ACSS2 ACY3 ADAM10 ADAM28 ADAM8 ADAM9 ADAMTS9 ADCY1 ADD3 ADGRF4 ADGRF5 ADORA2A ADORA2B AGFG2 AGR2 AGR3 AGRN AHR AK5 AKAP13 AKR1A1 AKR1B1 AKR1B10 AKR1C2 ALAS1 ALDH1A1 ALDH1A2 ALDH1A3 ALDH2 ALDH3A1 ALDH3A2 AMN ANKMY2 ANKRD29 ANKRD46 ANO1 ANO5 ANTXR2 ANXA10 ANXA13 ANXA5 AP1AR AP1S3 APBB1IP APEH APOBEC1 APOD ARFGAP3 ARID3A ARID5B ARL4C ARPC1B ARPC2 ARRB1 ARRB2 ASAP2 ASCC3 ASPH ASPHD2 ASS1 ATF7IP2 ATP11A ATP11B ATP13A1 ATP13A3 ATP1A1 ATP1B1 ATP1B3 ATP2B1 ATP7A ATP7B B4GALNT3 B4GALT4 BACE2 BARX2 BCKDHB BCL3 BDKRB2 BHLHA15 BIN1 BLOC1S6 BLVRB BNIP5 BPIFB1 BPNT2 BRSK2 BTD BTNL8 C12orf75 C1GALT1 C1GALT1C1 C1orf21 C2CD4A C2orf72 C3orf70 C4BPB C9orf152 CA13 CA2 CA8 CABIN1 CACNA2D3 CACNG6 CADPS CALM2 CAP1 CAPN8 CAPRIN2 CARD11 CASK CAV2 CBFB CBLB CCDC68 CCDC85A CCK CCPG1 CCR6 CCSER1 CD55 CD59 CD82 CDC14B CDC42BPA CDC42EP1 CDC42EP5 CDH1 CDH11 CDH17 CDKN1A CEACAM18 CEBPA CEMIP2 CENPV CEP76 CERK CERS6 CHMP2B CHN2 CHP1 CHPT1 CHSY1 CILK1 CISH CLCN4 CLDN18 CLDN2 CLMN CLPTM1L CLU CNKSR3 CNNM1 CNNM3 COL17A1 COMMD7 COPB1 COPG1 COQ8A COTL1 CPD CPLX1 CPT1A CRABP1 CRACD CREB3L1 CREG2 CRISPLD2 CRY1 CRYL1 CSF1 CTNNAL1 CTSC CTSE CTSH CUL4B CXADR CXCR4 CYFIP1 CYP2C18 CYP2E1 CYP2J2 CYP2S1 CYSTM1 CYTH1 DACT2 DAP DAPK1 DDC DENND2B DGKD DHRS7 DKK1 DKK4 DLG5 DMXL2 DNAJB11 DNAJC15 DNAJC22 DOCK11 DOP1B DPYSL2 DYNC1H1 EDA EGFL7 EGLN3 EGR3 EHD4 EIF4E3 EIF5A2 ELOVL6 ENAH ENDOD1 ENPP1 ENTREP1 EPB41L1 EPB41L2 EPHA4 EPHB6 EPS8L3 ERGIC1 ERMP1 ETFB EXOC6B EXT1 F3 F5 FABP5 FAM107B FAM110B FAM135A FAM171A1 FAM3B FAR1 FAT1 FBLIM1 FBP1 FBRSL1 FBXO9 FER1L6 FFAR4 FGD2 FGD4 FGFR2 FKBP9 FLNB FN1 FOS FOXA2 FOXN3 FRK FRMD3 FRRS1 FSTL3 FUCA2 FUOM FURIN FUT2 FUT8 FUT9 GAB1 GAL3ST4 GALC GALM GALNT1 GALNT10 GALNT3 GALNT6 GALNT7 GALNT8 GAS6 GAS7 GATA6 GBP2 GBP3 GCNT1 GCNT4 GDA GDPD1 GDPD3 GFM1 GFOD1 GFUS GGT1 GLDC GLG1 GLUD1 GMDS GNAQ GNPAT GNS GOLIM4 GOLM1 GPR160 GPR161 GPRIN2 GRAMD4 GRB10 GRK5 GSDMB GSDMD GSTA4 GSTM4 GSTO1 GUCA2A GUCD1 HABP2 HAS3 HEPH HGD HHEX HID1 HK2 HMGCR HMOX1 HNF1B HOOK3 HPSE HSD17B11 HSD17B2 HSD17B4 HSDL2 HSPG2 HTR1D IARS1 ICOSLG IDH1 IFI35 IFNGR1 IFT88 IGFL2 IGSF9 IHH IL1R1 IL1R2 IL1RAP IL1RN IL22RA1 INPP1 INPP4B IQCE IQGAP1 IQGAP2 IQGAP3 IRAK2 IRF8 ITGA2 ITGA6 ITGAV ITGB1 ITGB5 ITM2C ITPKA ITSN1 JAG1 JAK1 JPT1 KALRN KAT2B KAZALD1 KCNC4 KCND3 KCNK2 KCNK5 KCNQ1 KCTD12 KCTD3 KDELR2 KDM5B KIF13B KIF5B KITLG KLC2 KLF13 KLHL23 KLHL8 KLK1 KRT13 LAMA3 LAMB1 LAMC1 LDHD LDLR LGALS2 LGALS3BP LGALS4 LGMN LGR4 LGR5 LIG4 LIMA1 LIMK2 LMAN1 LOXL1 LPAR2 LPCAT3 LPCAT4 LPGAT1 LRATD2 LRCH1 LRIG3 LRP1 LRP10 LRP3 LRRC59 LYN LYZ MAGED1 MAGI1 MAL2 MAN1A1 MAN2A1 MANBA MANF MAOA MAP4K4 MAPK9 MB21D2 MBOAT7 MCU ME1 MECOM MED14 MEGF6 MFNG MGAT4A MGST2 MGST3 MICAL2 MICALL2 MLEC MLXIPL MMP1 MMP15 MMP28 MORC4 MSI2 MSL3 MSRB2 MST1R MTHFS MTMR2 MTSS1 MUC1 MUC13 MUC6 MX2 MYADM MYDGF MYH4 MYH9 MYO1D MYRF NAGLU NAPRT NBEAL2 NCK2 NCOA7 NDRG1 NECTIN2 NELL1 NFATC2 NFE2L3 NFIB NFIX NIPAL1 NOSTRIN NPAS2 NRCAM NRP1 NTAN1 OAF OAT ODAM ODC1 ONECUT3 OSMR OTULINL P3H2 PALM3 PAQR8 PARD3 PARD6B PARP12 PARP16 PARP4 PATJ PCDH7 PCDH9 PCSK5 PCSK6 PCSK7 PCYT2 PDE8A PDE9A PDIA4 PDIA6 PDK1 PDX1 PEBP1 PEG10 PGAP4 PGC PGM1 PHETA1 PHKB PI4KA PID1 PIEZO2 PIK3AP1 PIK3C2A PIK3R1 PIM1 PIP5K1B PKDCC PKM PLA2G2A PLA2G4A PLA2G4F PLAAT3 PLAAT5 PLAC8 PLAUR PLB1 PLCB4 PLCE1 PLCG2 PLD1 PLEK2 PLLP PLOD3 PLS1 PLSCR4 PMEL POF1B POGLUT3 PPFIBP2 PPP1R12B PPP1R2 PPP1R9A PRDX1 PRKCI PROS1 PRSS1 PRSS12 PRSS3 PSAPL1 PSEN2 PSMD1 PTGR1 PTK2B PTPN12 PTPRB PTPRF PTPRH PTPRN2 PTTG1IP PYGO1 QSOX1 QSOX2 RAB27A RAB37 RAB3B RAB8B RALGAPA2 RALGPS1 RALYL RAP1GAP RAP2A RAPGEF5 RARRES1 RASA3 RCN3 REG4 REPS2 RESF1 RETREG1 RETSAT RFLNA RGS5 RHOBTB3 RILP RIOK3 RNASE1 RNF125 RNF128 RNPEP RNPEPL1 ROR1 RP2 RPGR RPN2 RPS6KA2 RPS6KA3 RPS6KA4 RSPH1 S100P SAMD5 SCARB1 SCCPDH SCD SCIN SDCBP SDCCAG8 SEC23A SEL1L3 SEPTIN11 SEPTIN9 SERINC2 SERPINB1 SERPINB5 SERPINB6 SGMS1 SH3BP4 SHH SHISA2 SHISA6 SIDT2 SIPA1L1 SIRAL2 SLAIN1 SLC12A2 SLC12A8 SLC15A1 SLC17A5 SLC1A1 SLC22A23 SLC28A3 SLC2A10 SLC35D1 SLC37A1 SLC37A3 SLC38A10 SLC39A14 SLC40A1 SLC41A2 SLC43A2 SLC45A4 SLC5A1 SLC6A19 SLC7A2 SLC7A7 SLC9A2 SLC9A3 SLC9A7 SLCO2B1 SLITRK6 SMARCA1 SMCHD1 SMIM24 SMPDL3A SMTNL2 SMYD2 SNAI3 SNTA1 SNX7 SOS1 SOX13 SPATS2L SPDEF SPINK4 SPIRE2 SPRED1 SPRY4 SPTAN1 SPTBN1 SPTLC3 SRD5A3 SRI SSBP3 SSTR1 ST3GAL2 ST3GAL5 ST6GALNAC1 ST6GALNAC2 STAMBPL1 STK17B STK39 STT3B STX6 STXBP6 SULT1B1 SYNPO SYT8 SYTL2 SYTL4 SYTL5 TACC1 TBC1D4 TBX3 TCEA3 TCN1 TECPR1 TENT5A TENT5C TEP1 TERF1 TESC TFF1 TFF2 TGOLN2 THBD TLE4 TLE5 TM4SF5 TM9SF3 TMBIM1 TMC5 TMC6 TMCC3 TMEM131 TMEM144 TMEM181 TMEM229B TMEM238L TMEM38A TMEM45B TMEM63B TMEM87B TMEM97 TMPRSS2 TNFRSF11A TNFRSF19 TNIK TNS4 TP53I11 TRAM2 TRERF1 TRIM24 TRIM3 TRNP1 TRPM4 TRPM7 TSEN2 TSPAN13 TSPAN3 TSPAN8 TTC13 TTC3 TUBA1C TUBB2A TXNDC5 UACA UAP1 UBB UBR4 UGGT1 UGT1A1 UGT1A6 UGT8 UHRF1 UNC13B UNC5CL UNC93A UST VIL1 VILL VRTN VSIG10 VSIG2 WDR41 WNK2 WSCD1 WWP1 XBP1 XYLT1 ZDHHC14 ZFPM1 ZFYVE28 ZMPSTE24 ZNF488 ZNF792

Column: supp_gr.243345.118_Supplemental_Table_S5.xlsx-S5D_siGATA6_RNAseq_1_3x-gene
Caption: Supplemental Material
Genes (315): ABHD2 ABL2 ABLIM2 ACSL5 ACTN1 ADGRF1 ADM AHNAK2 AJUBA AKR1C4 AMIGO2 AMOTL2 ANK3 ANXA1 ANXA9 APCDD1 APOBEC3B AQP5 ARHGDIB ARHGEF26 ARL14 ARRDC3 ARV1 ASPSCR1 ATG10 ATP10B AXIN2 AZGP1 BAIAP2 BAMBI BBC3 BCL2L11 BCL6 BCL9L BHLHE41 BLCAP BMF BMP4 BOLA1 BRF2 BTG1 BTRC C9orf85 CACNG4 CASP2 CASP8 CASTOR1 CAV1 CAVIN1 CCDC71L CCDC90B CCDC9B CCN1 CCN2 CCND3 CCNP CDA CDCA7L CDIN1 CDKN2B CEACAM1 CEBPB CELSR3 CES1 CFAP68 CITED2 CITED4 CKS2 CLDN3 CLIC3 CLIC5 COL9A3 COXFA4L3 CPEB2 CPLX2 CRY2 CST1 CSTF1 CTDSP2 CXCL1 CXCL2 CXCL3 CXCL8 CYB5R2 CYP1B1 DDIT4 DENND3 DIDO1 DLX6 DNM3 DRAM1 DRC8 DSC2 DUSP10 DUSP5 E2F7 EDN1 EFNA3 EGLN1 EGR1 ELOVL5 ENPP5 ETS1 FAIM2 FAM3D FBXO32 FGF19 FGFBP1 FNIP2 FOSB FOXP1 GADD45B GADD45G GATA3 GDF15 GEM GINS3 GJB4 GLCE GPA33 GRAMD2B GTF2IRD1 H4C3 H4C5 HAP1 HDAC9 HEXIM1 HEXIM2 HMGB2 HMGCS2 HOXB6 HOXB8 HOXC13 HRH1 IER5 IER5L IGF1R IGFBP3 IGSF3 IL18 IL20RA INHBB INSIG1 IRX2 ISG20 JDP2 JUNB KANSL1 KCNS3 KCTD1 KHDC4 KHDRBS3 KLF10 KLHL24 KLK10 KLK6 KRT16 KRT17 KRT23 KRT80 LEF1 LEMD3 LIF LIPT1 LMCD1 LPCAT1 LRIG1 LURAP1L LZTS2 MAB21L4 MAFB MAP3K9 MBOAT1 MBOAT2 MED26 MEIS2 METTL27 MFAP1 MGAT5B MIER1 MKNK2 MMD MMP7 MPLKIP MPP7 MSMO1 MTUS1 MUC20 NAALADL2 NAV2 NEURL1B NFKBIA NKD1 NLK NOCT NOTCH1 NR2F2 NRARP NTN4 PCED1B PDGFB PDZD8 PFDN4 PGM2L1 PIERCE1 PIK3R3 PLEKHB1 PLK2 PMEPA1 POGK PPCDC PPP1R15A PPP1R18 PRAG1 PRDM1 PTGER2 PTHLH PTPN14 RAB30 RAB40B RASD1 RASSF10 RBM12B RBPJ RDX RHOB RIN2 RIT1 RND3 RNF43 RTL10 RUNX1 S100A2 S100A4 SACK1B SASH1 SAT1 SAV1 SCEL SEMA3C SERINC5 SERTAD1 SERTAD4 SLC25A12 SLC26A9 SLC7A5 SLCO3A1 SLPI SMAD7 SNAI1 SNTB1 SOCS5 SOX2 SP6 SPIRE1 SPNS2 SPON2 SPRR1B SPRR3 SQOR SRGAP1 SRP9 ST6GAL1 STEAP1 STEAP4 SUOX SYBU SYF2 TAGLN TBC1D2 TBL1X TDRKH TENT5B TFAP2C TGIF1 TGM2 THEM4 TIPARP TLE1 TMCC1 TMEM116 TMEM123 TMEM64 TNFAIP3 TNRC6B TPPP3 TPRA1 TRAF6 TRIM29 TSC22D3 TSPAN5 TTC32 TTC9 TXNIP UCP2 USP53 VANGL1 VGLL1 VSNL1 WEE1 WNT7B XPA ZBTB7C ZER1 ZFYVE1 ZFYVE26 ZKSCAN1 ZMAT5 ZNF280C ZNF367 ZNF608 ZNF703 ZNRF3 ZRANB2 ZSCAN22

Column: supp_gr.243345.118_Supplemental_Table_S5.xlsx-S5E_siHNF4A_siGATA6_-1_3x-gene
Caption: Supplemental Material
Genes (390): ABCC2 ABCG2 ABHD6 ABO ACER2 ACSS1 ACY1 ACY3 ADAM28 ADAP1 ADGRF5 AGFG2 AGPAT2 AGR2 AGR3 AK5 AKR1B1 ALDH1A1 ALDH2 ALDH3A1 ALPG AMN ANG ANKRD46 ANO5 ANTXR2 ANXA10 ANXA5 AP1AR AP1S3 APBB1IP APOBEC1 APOD AQP11 AREG ARID5A ASS1 ATP11B ATP1B1 AZGP1 B3GNT5 B4GALT4 BAIAP2L2 BCL3 BHLHA15 BIRC3 BMP2 BNIP5 BTNL8 C12orf75 C1orf210 C2orf72 C4BPB C9orf152 CA13 CALM2 CALML4 CAPG CAPNS1 CARD11 CASK CBLC CCDC85A CCK CCR6 CD82 CDH11 CDH17 CDIP1 CEBPA CEBPG CENPV CEP76 CERK CIB1 CIDEC CLCN4 CLCN5 CLDN2 CLDN23 CLIP2 CLRN3 CNKSR3 CNNM4 COTL1 CPD CRACD CREG2 CRLS1 CTNNAL1 CTSH CXADR CYB5R3 CYCS CYP2S1 DDC DENND1A DENND2B DNAJC22 DOK4 DPYSL2 DUSP4 EDEM3 EFHD2 EFNB1 EGFL7 ELOVL6 ENC1 ENDOD1 ENTREP1 EPHA4 EPS8 EPS8L3 ERGIC1 ETFB EXT1 F2RL1 F3 F5 FABP5 FAM107B FAM110B FAM171A1 FBLIM1 FFAR4 FGD2 FGD4 FHL2 FN1 FOS FOSB FRMD3 FRRS1 FUCA2 FUOM FUT4 FZD5 GAB1 GALC GAS6 GATA6 GCNT3 GDA GGT1 GLYCTK GMDS GNAL GOLIM4 GOLM1 GOLT1A GPA33 GPR160 GRB10 GRK5 GRTP1 GSDMB GSTO1 GUCA2A GUCD1 HABP2 HAS3 HDHD3 HGD HK2 HKDC1 HMOX1 HNF1A HNF4A HOOK3 HPCAL1 HS3ST5 HSD17B11 HSD17B2 HTR1D ICOSLG IDH1 IGFL2 IHH IL17RE IL22RA1 IL4R IL6R IMPA1 INO80C INPP1 INPP4B IQGAP2 IQGAP3 IRAK2 IRF8 ITGB5 ITPKA IYD JAG1 KALRN KCNK5 KCTD12 KCTD15 KCTD3 KDELR2 KIF21B KITLG KLF4 KLHL8 LAMA3 LAMC2 LAPTM4A LCOR LGALS4 LGMN LIG4 LIMA1 LOXL1 LRIG3 LRP1 LRRC66 LYN LYZ LYZL4 MAN1A1 MAOA MB21D2 MCU MECOM MFNG MGAT3 MGST2 MGST3 MICAL2 MICALL2 MLXIPL MMP1 MMP15 MPZL3 MTMR2 MTSS1 MUC13 MX2 MXD1 MYH4 MYO15B NABP1 NBL1 NCR3LG1 NDNF NDRG1 NDUFC2 NFE2L3 NIPAL1 NMNAT3 NOSTRIN NPAS2 NRP1 NUCB2 ODC1 OPTN OTULINL P2RY2 P3H2 PALLD PALM2AKAP2 PAQR5 PARD3 PARP16 PCDH7 PCSK5 PCSK6 PDLIM2 PDSS1 PGC PHETA1 PID1 PIEZO2 PIM1 PIP5K1B PKDCC PLA2G4F PLAC8 PLAUR PLB1 PLCXD2 PLEK2 PLLP PLS1 PPP1R9A PRKAR1B PRNP PROS1 PRR9 PRSS12 PRSS3 PSPH PTGR1 PTK2B PTPRH QSOX1 RAB31 RALA RALYL RAMP1 RAPGEF5 RBM47 RCN3 REG4 RELL1 RESF1 RFLNA RNF128 RSPH1 S100A16 SAR1B SCARB1 SCCPDH SDCBP2 SEL1L3 SERINC2 SERPINB1 SERPINE2 SERTAD2 SFT2D2 SFXN5 SH3BGRL3 SH3RF2 SHH SIM2 SLC10A5 SLC12A8 SLC15A1 SLC22A23 SLC35D1 SLC40A1 SLC41A2 SLC45A4 SLC7A7 SLC9A3 SLCO2B1 SMAGP SMIM24 SMPD3 SMPDL3A SMTNL2 SNX7 SOS1 SPATS2L SPINT2 SPIRE2 SSTR1 ST3GAL1 ST3GAL2 ST6GALNAC1 STAMBPL1 SULT1B1 SURF6 SYTL5 TBC1D1 TENT5A TENT5C TEP1 TFF2 TM4SF4 TM4SF5 TMBIM1 TMC5 TMEM181 TMEM238L TMEM45B TNIK TPM3 TPRG1 TRIM24 TRNP1 TSEN2 TSPAN3 TSPAN8 TTC13 TUBA1C TUBB6 UGT8 UNC5CL UPP1 USP38 VIL1 VILL WSCD1 XBP1 XYLT1 ZFAND3 ZFP36 ZNF488 ZNF618

Column: supp_gr.243345.118_Supplemental_Table_S5.xlsx-S5F_siHNF4A_siGATA6_1_3x-gene
Caption: Supplemental Material
Genes (196): ABHD2 ABLIM1 ABLIM2 ABTB3 ACSL5 ACTN1 ADGRF1 ALCAM ANK3 ANXA1 APCDD1 ARHGEF28 ARHGEF3 ARRDC3 ASAP1 ATL1 ATP10B B4GALT5 BCL2L11 BFSP1 BHLHE41 BMF BMP4 BTBD3 CACNG4 CADM1 CASTOR1 CCN1 CCN2 CCND3 CCNG2 CELSR1 CENPF CHD6 CLDN3 CLIC5 CNEP1R1 COMP CPLX2 CRY2 CUEDC1 CXCL1 DEFB1 DENND3 DHRS12 DKK1 DUSP10 E2F7 EDN1 ELOVL5 EPHB1 ESYT2 FAIM2 FAM133B FAM3D FBXO32 FDFT1 FNIP2 FOXA1 FOXL1 FYN GADD45B GADD45G GAN GLCCI1 GLCE GPR157 GSN GTF2IRD1 HBP1 HEXIM2 HIVEP3 HMGCS2 IER5 IGFBP3 INHBB IRS2 KCNAB1 KIF16B KLHL24 KLK6 KRT15 KRT17 LIF LRIG1 LRRC8A LURAP1L LYPD6 MACROD2 MAFB MAP3K9 MBOAT2 MCF2L MGAT5 MMD MRTFB MTUS1 MVB12B NAALADL2 NAV2 NCOA3 NECTIN4 NEMP2 NES NET1 NFATC4 NFKBIA NLK NR2F2 NRIP1 NT5E NTN4 NUAK2 OXR1 PAG1 PALMD PAX9 PBX1 PCMTD1 PCNX2 PDGFB PHACTR2 PIK3R3 PLEKHB1 PLEKHG1 PMAIP1 PMEPA1 PPP1R3B PRAG1 PRDM1 PROX1 PTGES PTPRJ RAB40B RABGAP1 RAPGEF4 RASSF10 RCAN2 RNASEL RND3 RNF43 ROBO1 RUNX2 SCML1 SCNN1A SELENOP SEMA3C SERINC5 SGSM2 SH3PXD2A SHF SLC30A1 SLC5A1 SLC9A4 SNN SNTB1 SORBS1 SPIRE1 SPNS2 SPRY1 SPTBN2 SPTSSB SRGAP1 STARD13 STBD1 SYBU TBC1D19 TBC1D2 TFAP2C TGFBI TGFBR2 THBS1 TLE1 TMCC1 TMEM143 TMEM94 TNRC6B TNS3 TRIM2 TRIM29 TRPS1 TSC22D1 TSPAN5 TTC39B UPK2 UTRN WDFY2 WEE1 WNK1 WNT11 ZFP36L1 ZFYVE19 ZKSCAN1 ZNF367 ZNF704 ZNRF3
